Gene lists read by software from the paper's tables and supplementary files (Rummagene). Names were converted to human gene symbols, whatever the organism studied; row order is not kept.

Genes (15): ELAVL2, ELAVL4, ESRP1, HNRNPA0, HNRNPL, HNRNPM, HNRNPU, NOVA1, RBM4, RBM5, RBMX, SF1, SFPQ, TRA2A, YBX1
Column: jcav12p3164.nxml--Gene
Caption: factors have obvious expression differences in the GTEx combination of GEO and TCGA (Table **3**)  The 15 splicing factors differentially expressed in pancreatic cancerlog2FCELAVL2ELAVL4ESRP1HNRNPA0HNRNPLHNRNPMHNRNPUNOVA1RBM4RBM5RBMXSF1SFPQTRA2AYBX1

Paper: PMC8100795
